Paper: PMC12268985
Source: Rummagene, which extracts columns of genes from supplementary tables. Genes are given as human symbols even where the study used another organism, and not in the table's order.

Column: EC-25-0137.nxml-Table_1-Gene
Genes (7): COL5A1, SUZ12, PTEN, FBN2, CHD8, NSD1, FBN1
